Source: Rummagene, which extracts columns of genes from supplementary tables. Genes are given as human symbols even where the study used another organism, and not in the table's order.

Genes (19): CCDC102B G6PC1 EFNA1 PAMR1 ANGPTL4 HS3ST3B1 PLA2G2A RASGRP3 ALDH1L2 TRPV6 DEPDC1 MFSD2A MMP10 HMOX1 TMEM272 CCDC59 PLCB4 NFIL3 KCNK15
Column: fimmu-08-01000.nxml--Gene_name
Caption: Lactobacillus plantarum CIP104448 (CIP48): 10 most upregulated and downregulated genesCCDC59ALDH1L2KIAA0125PLCB4CCDC102BRASGRP3PAMR1DEPDC1PLA2G2AHS3ST3B1KCNK15TRPV6LINC00282EFNA1MMP10ANGPTL4HMOX1NFIL3MFSD2AG6PC

Paper: PMC5572349
